Paper: PMC9552174
Gene lists read by software from the paper's tables and supplementary files (Rummagene). Names were converted to human gene symbols, whatever the organism studied; row order is not kept.

Column: Table_1.xlsx-3_OAK_POPLAR_btmb_variants-gene_name
Caption: Click here for additional data file
Genes (404): SUFU, CEBPA, GNA13, LYN, EMSY, GNAQ, JAK2, PDGFRB, IGF1R, IRF2, SMAD4, DNMT3A, UGT1A1, PTCH2, FOXL2, ESR1, MERTK, MDM2, ABRAXAS1, PRKDC, PIK3C2G, MEN1, SYK, TSC1, CYP2C8, RAD50, XRCC2, CARD11, BCORL1, PAK5, CDK12, ABCG2, IGF2R, FOXP1, MDM4, TNKS, NTRK3, ASXL1, FGF12, PARP2, KRAS, PRKN, AR, DDR1, FGFR2, HSP90AA1, EPHA7, RAD52, IDH2, NPM1, NTRK1, FGF4, KMT2A, MAP3K13, SMAD2, EPHA3, MUTYH, CIC, SMAD3, PHLPP2, RAD54L, GATA6, FGF3, MYD88, HNF1A, CDH5, AURKB, SOX9, ATM, ERBB3, CDH2, UGT1A7, DPYD, CYP3A5, SH2B3, MYCL, TYRO3, AXL, KDM5C, SULT1A1, TOP2A, ATRX, LRP2, DOT1L, GNA11, IKBKE, FLT3, POLD1, FGF10, NBN, FBXW7, KDM5A, FGF19, CDKN1B, RUNX1, KMT2C, PIK3R2, NFE2L2, HSD3B1, IGF1, PTPRD, KDR, CTNNB1, ARID1B, NCOR1, ARID2, CD79A, CYP17A1, STAT4, GEN1, MED12, LTK, GATA1, FRS2, NSD1, BTG1, ERRFI1, INHBA, NKX2-1, ERCC4, XRCC3, SPTA1, RNF43, BRD4, MLH1, CYLD, XPO1, ATR, JAK1, PIK3CA, CDK4, RB1, AKT3, FGFR1, ROS1, MYCN, TNFAIP3, FANCI, AKT1, BRIP1, JAK3, GATA2, GRM3, FAS, PTEN, ERG, BLM, RAD51D, BRCA2, MEF2B, INPP4B, BAP1, BCL2L2, PNRC1, CHD4, MKNK1, GNAS, CHUK, GATA3, CRKL, RET, GATA4, CUL4A, FAT3, CDK6, PMS2, SLC22A2, CDH1, TGFBR2, FANCA, IRS2, CHEK1, PAX5, KEL, TNKS2, EPHA6, LMO1, STAT3, RPTOR, PIK3CB, CBFB, NOTCH2, DIS3, RPA1, ARID1A, SPOP, PPP2R1A, SRC, PIK3C2B, BRAF, FGF14, ADGRA2, TAF1, CHD2, PDCD1LG2, NOTCH1, SDHC, FUBP1, PARP4, PARP1, TP53BP1, FANCL, SDHA, TPMT, CDKN1A, MPL, AMER1, ERBB4, LRP6, ABCB1, SOX2, HRAS, MTOR, PLCG2, DICER1, HOXB13, WT1, QKI, PIK3CG, BCL2L1, IGF2, RAD51B, KLHL6, ZBTB2, INSRR, REL, MAP2K1, ARFRP1, SETD2, GSK3B, CASP8, CBL, LRP1B, PRKCI, ZNF217, RAD51C, BARD1, TEK, CDK8, PBRM1, DAXX, PDGFRA, STAG2, KEAP1, CUL3, EPHA5, FAT1, MYC, JUN, GREM1, RICTOR, FLT1, KIT, MTHFR, MITF, MCL1, PDK1, TET2, CSF1R, AXIN1, FLCN, APCDD1, EZH2, RANBP2, TP53, SLIT2, BMPR1A, INSR, HGF, TSHR, GABRA6, FGF6, ABL1, MKNK2, CTCF, FGFR4, PALB2, PRKAR1A, FCGR3A, ERBB2, KAT6A, SMARCA4, FGF23, SOX10, EP300, MAP2K2, SDHB, NRAS, U2AF1, BCL2, SDHD, AKT2, TOE1, RAD51, CYP3A4, MAGI2, RBM10, ERCC2, HLA-A, NTRK2, FGF7, ZNF703, TNFRSF14, FGFR3, NFKBIA, TBX3, BCL2A1, SOCS1, CREBBP, GLI1, MAP3K1, PPARG, MET, BCOR, NUDT1, IDH1, EGFR, ABL2, SNCAIP, IRF4, RARA, SMARCB1, CCND3, FANCC, VHL, RAC1, FLT4, RUNX1T1, UMPS, MRE11, ACVR1B, DDR2, SF3B1, LZTR1, CCN6, ALK, KDM6A, EPHB4, SMO, NUP93, NF1, BRCA1, FH, FANCM, PARP3, IKZF1, PTCH1, PIK3C3, CCNE1, STK11, CDKN2A, FANCD2, CCND1, MSH2, PTPN11, ZNRF3, BCL6, POLE, SMARCD1, FANCG, MSH6, H3-3A, TOP1, BACH1, VEGFA, TIPARP, TNF, GRIN2A, EPHB1, TRRAP, NOTCH3, CDC73, PRSS1, RAF1, FANCF, AURKA, NOTCH4, GALNT12, CDKN2C, PREX2, FANCE, CCND2, NF2, CDKN2B, CHEK2, EPHB6, PRDM1, SPEN, CD79B, IL7R, TENT5C, CD274, ALOX12B, PRSS8, CTNNA1, TSC2, MST1R, APC, CDH20, PIK3R1, GID4, ABCC4, MAP2K4, CRBN

Column: Table_3.xlsx-Sheet1-Unnamed_1
Caption: Click here for additional data file
Genes (88): TNKS2, JAK2, ABRAXAS1, AXL, FANCF, FH, NCOR1, FGF4, FGF6, CCND2, BACH1, FANCC, GEN1, SOCS1, UMPS, KMT2A, RPTOR, H3-3A, MRE11, TYRO3, PPARG, XRCC3, GALNT12, LMO1, FGF23, SF3B1, RAF1, ZNF217, VHL, RAC1, SOX2, LYN, CHUK, ARFRP1, MAP2K1, GID4, ZBTB2, CRBN, MAGI2, CDK8, SOX10, RAD51B, CD79B, KRAS, GATA6, EZH2, GNAQ, TPMT, MET, MCL1, SUFU, DPYD, PRSS8, BARD1, CYP2C8, SMAD3, SMAD2, ALOX12B, CDKN2A, FANCG, JUN, BCL2, NF2, SDHD, CDC73, CCND3, RUNX1, PARP2, BRD4, APCDD1, CDKN2B, CDKN1A, IGF1, VEGFA, PTPN11, IRF2, REL, INPP4B, CCN6, NTRK2, MERTK, BAP1, CTNNA1, MSH6, SMARCB1, HOXB13, SDHC, AURKA
